Gene lists read by software from the paper's tables and supplementary files (Rummagene). Names were converted to human gene symbols, whatever the organism studied; row order is not kept.

Genes (1972): ABCA10 ABCA5 ABCA6 ABCA8 ABCA9 ABCD2 ABCG2 ACADL ACAP3 ACKR3 ACOT7 ACP7 ACSL4 ACSM3 ACSS3 ACTL6A ACTMAP ACTN4 ACY3 ADAM15 ADAM22 ADAM28 ADAM32 ADAMTS19 ADAMTS5 ADAMTSL4 ADCY1 ADCYAP1R1 ADGRB3 ADGRD1 ADGRF4 ADGRG1 ADGRL3 ADH6 ADM ADRM1 ADSS1 AFF2 AFF3 AGBL3 AHDC1 AHR AKAP19 AKR1B1 AKR1C2 AKT1S1 ALDH1A2 ALDH3B2 ALDH4A1 ALDOA ALDOC ALG3 ALOXE3 AMTN AMY1B AMY2B ANGPTL4 ANK2 ANKAR ANKDD1B ANKFN1 ANKRD13B ANKRD36 ANKRD36B ANKRD36C ANKRD44 ANKRD45 ANKRD65 ANKRD9 ANKS1B ANLN ANO3 ANO4 ANO5 ANO9 ANP32B ANXA8 AOC1 APCDD1L APEX2 APLN APLP1 APOBEC3A APOBEC3B APOBEC3C APOC1 AQP3 AR ARHGAP11A ARHGAP15 ARHGAP20 ARHGAP23 ARHGAP28 ARHGAP33 ARHGEF16 ARHGEF19 ARHGEF39 ARHGEF4 ARPC5L ARTN ASB2 ASF1B ASIC2 ASMTL ASPA ASPRV1 ASXL3 ATAD2 ATAD3A ATF3 ATF5 ATF6B ATG9B ATM ATN1 ATP12A ATP13A2 ATP1A1 ATP1A2 ATP1B3 ATP2A1 ATP6V0C ATP8B4 ATRNL1 ATXN2L AUNIP AURKA AURKB AVPI1 B3GNT4 B3GNT5 B3GNT8 B4GALNT1 BAG3 BAK1 BANF1 BANK1 BARX2 BAX BCHE BCL2L12 BCL2L15 BCL3 BCL7B BEND7 BEX5 BHLHE40 BICD1 BICDL1 BICRA BIRC5 BIRC6 BLTP1 BMP8B BMPR1B BNC1 BNC2 BRME1 BRWD1 BTLA BUB1 BUB1B C12orf56 C16orf89 C19orf47 C1QC C1QL1 C1QTNF7 C1orf116 C1orf74 C2CD4C C3 C4BPB C5orf46 C6orf132 C6orf163 C8orf34 CA11 CA13 CA8 CA9 CABCOCO1 CABLES2 CACNA1D CACNG4 CADM1 CADM4 CADPS CADPS2 CALCRL CALML5 CAMK2N2 CAPNS1 CAPS CAPS2 CAPZB CARD14 CASD1 CASP14 CASZ1 CATSPERB CATSPERE CBLC CBX2 CC2D1A CC2D2A CC2D2B CCDC110 CCDC120 CCDC124 CCDC137 CCDC141 CCDC148 CCDC150 CCDC152 CCDC170 CCDC177 CCDC30 CCDC34 CCDC39 CCDC61 CCDC7 CCDC85C CCDC86 CCDC89 CCDC9 CCHCR1 CCL18 CCN5 CCNA2 CCNB1 CCNB2 CCND2 CCNE1 CCNE2 CCNF CCNP CCPG1 CCSER1 CD226 CD302 CD70 CD82 CD99 CDC20 CDC25A CDC25B CDC25C CDC42BPG CDC42EP1 CDC45 CDC6 CDCA2 CDCA3 CDCA4 CDCA5 CDCA8 CDH24 CDH3 CDK1 CDK11A CDK11B CDK2 CDKL1 CDKN1A CDKN2A CDKN2B CDKN2C CDKN2D CDKN3 CDO1 CDSN CDT1 CDYL2 CEACAM19 CEL CELSR2 CELSR3 CENPA CENPF CENPH CENPI CENPK CENPM CENPN CENPO CENPT CENPU CENPW CEP112 CEP131 CEP170B CEP55 CEP85 CEP85L CES1 CFAP43 CFAP47 CFAP54 CFAP69 CFAP70 CFAP91 CFD CFH CFI CFTR CGNL1 CGREF1 CHAF1A CHAF1B CHEK1 CHERP CHI3L1 CHIC1 CHIT1 CHMP4B CHN2 CHRNA5 CHRNB4 CHST1 CHTF18 CIC CIDEB CILP CIP2A CIT CIZ1 CKAP2 CKAP2L CKMT1A CKMT1B CKS1B CKS2 CLDN1 CLDN10 CLDN4 CLEC2D CLEC4D CLIC5 CLNK CLPTM1 CLSPN CLSTN1 CLUH CLUL1 CMA1 CMIP CNIH2 CNKSR1 CNOT3 CNR1 CNTN3 COL10A1 COL14A1 COL28A1 COX6B2 COXFA4L2 CP CPA3 CPA4 CPD CPEB4 CPED1 CPLANE1 CPSF1 CR2 CREBRF CRISPLD1 CRPPA CRTC2 CRYBG2 CRYM CSMD3 CSPG5 CSRNP3 CTDNEP1 CTPS1 CTSD CTSG CTSV CTTNBP2 CUBN CXCL10 CXCL16 CXCL5 CXXC4 CYP1B1 CYP27B1 CYP27C1 CYP2S1 CYP4V2 CYP7B1 DACH1 DBF4B DBI DBNDD1 DBNDD2 DCAF12L1 DCAF15 DCC DCDC1 DCDC2 DCLK1 DCP2 DCST2 DCTPP1 DDIAS DDIT4 DDIT4L DDX11 DENND5B DEPDC1 DEPDC1B DEPTOR DHCR24 DHCR7 DHDH DHFR DHRS2 DHRS4L2 DIAPH3 DIO2 DIRAS2 DKK2 DLG2 DLGAP1 DLGAP2 DLGAP4 DLGAP5 DLX3 DMBX1 DMGDH DMRTA2 DMXL2 DNAH12 DNAH14 DNAH17 DNAH6 DNAH7 DNAI4 DNAI7 DNAJB14 DNAJC12 DNMT3B DOK6 DONSON DOT1L DPEP1 DPP4 DPP6 DPY19L2 DQX1 DSC1 DSCC1 DSEL DTHD1 DTL DTWD1 DTWD2 DTX2 DUOX1 DUOXA1 DUSP19 DUSP7 DUSP8 DVL3 DYNC2H1 E2F1 E2F2 E2F5 E2F7 E2F8 EBLN2 EBP ECH1 EDA2R EDDM13 EDN2 EDNRA EDNRB EEF1A2 EEFSEC EFCAB13 EFCAB6 EFHD2 EFNA1 EFNA3 EFNA4 EFS EGLN3 EGR1 EHD2 EIF4EBP1 EIF4EBP3 ELAVL2 ELF4 ELMO3 ELOVL3 EMCN EMD EME1 EN2 ENO1 ENO2 ENPP1 ENPP4 ENTPD2 ENTPD8 ENTREP3 EPHA3 EPHA7 EPHX3 EPN1 EPN3 EPPK1 EPS8L2 ERAL1 ERBB4 ERCC6L ERCC6L2 ERF ERG28 ERLN ERP27 ERVMER34-1 ESCO2 ESPL1 ESR1 ESR2 ESRP2 ESRRG ESYT3 ETFBKMT ETFRF1 ETNK1 ETV7 EVPL EXO1 EXOSC5 EYA1 EYA4 EZH2 F12 F8A1 FA2H FAAP24 FABP5 FAM110A FAM111B FAM131C FAM169A FAM171B FAM222A FAM241B FAM47E FAM50A FANCA FANCE FANCI FASN FAT4 FBL FBRSL1 FBXL13 FBXL16 FBXO27 FCGBP FCGR3A FCRL1 FCRL2 FDXR FEN1 FER1L6 FGB FGF10 FGF11 FGF13 FGF2 FGF7 FGF9 FGFR3 FKBP1A FLRT2 FMN1 FNDC10 FOLR1 FOSL1 FOXA1 FOXA3 FOXE3 FOXM1 FOXN1 FOXP4 FOXRED2 FREM1 FRRS1L FSBP FSCN1 FSD1L FSIP2 FSTL4 FURIN FUS FUT4 FXYD3 FYB2 FZD3 FZD9 G6PD GABRB3 GABRQ GADD45A GAL3ST4 GALNT4 GALNTL6 GAPT GAS2 GAS2L1 GATA3 GBA1 GCC2 GCNT2 GCNT3 GDA GDF7 GEM GFRA2 GGH GIMAP5 GINS1 GINS2 GINS4 GJB3 GJB4 GJB5 GLCCI1 GLI1 GLIS3 GLS2 GLUD2 GLYATL2 GMNN GNB2 GNG4 GNG5 GOLGA7B GPAA1 GPATCH4 GPC1 GPC2 GPC3 GPR135 GPR160 GPR22 GPR4 GPRASP1 GPRIN1 GPRIN3 GPSM2 GPT2 GRB7 GREB1L GRIA2 GRIK2 GRIN2C GRIN2D GRP GSK3A GSS GSTA1 GSTT2 GTF2IRD1 GTPBP6 GTSE1 GUCY1A2 GULP1 GXYLT2 H1-0 H1-1 H1-3 H1-4 H1-5 H2AC11 H2AC12 H2AC13 H2AC14 H2AC15 H2AC16 H2AC17 H2AC20 H2AC21 H2AC4 H2AC6 H2AC7 H2AC8 H2AX H2BC13 H2BC14 H2BC15 H2BC17 H2BC18 H2BC3 H2BC9 H3-3A H3C1 H3C10 H3C11 H3C12 H3C13 H3C2 H3C3 H3C6 H3C7 H3C8 H4C1 H4C12 H4C13 H4C16 H4C3 H4C4 H4C5 H4C8 H4C9 HABP2 HAP1 HAS3 HASPIN HAUS5 HAUS8 HBEGF HCN3 HDX HELB HENMT1 HES2 HFM1 HGD HGF HGH1 HHIP HILPDA HIPK3 HIRIP3 HJURP HK2 HKDC1 HLA-DQB2 HMBS HMCES HMCN1 HMGA1 HMGB2 HMGN2 HMGN5 HMSD HMX2 HNF4G HNRNPA1 HNRNPH3 HNRNPUL2 HOXA1 HOXA7 HOXC10 HOXC6 HOXD1 HOXD11 HOXD13 HPDL HPSE2 HR HROB HS3ST2 HSD3B7 HSF1 HSF4 HSPA2 HSPB1 HSPB8 HSPBP1 HTR2B HUNK HYAL1 HYDIN ICA1L ID4 IER5 IFFO2 IGF1 IGFBPL1 IGFL1 IGSF3 IGSF8 IGSF9 IL12RB2 IL17D IL18R1 IL20RB IL22RA1 IL24 IL32 IL33 IL6ST IL7 IMPA2 IMPG2 INA INAFM1 INAVA INCENP INO80C INO80D INPP4B IQANK1 IQCC IQGAP2 IQGAP3 IQUB IRAK1BP1 IRAK3 IRF5 IRF6 IRX5 ISG15 ITGA4 ITGA8 ITGA9 ITGB4 ITM2A ITPKA ITPKC ITPR2 ITPRID1 ITPRIP JAG2 JOSD2 JPT1 JUN JUP KANSL1L KASH5 KBTBD12 KCNA3 KCNG1 KCNIP4 KCNK6 KCNS1 KCNT2 KCP KCTD11 KCTD5 KDF1 KHK KHSRP KIAA0825 KIAA1549L KIAA1586 KIF11 KIF14 KIF15 KIF18B KIF20A KIF22 KIF23 KIF2C KIF4A KIF6 KIFC1 KIFC2 KIT KLC3 KLHDC1 KLHDC7B KLHL11 KLHL14 KLHL3 KLHL35 KLK14 KLK5 KLRG2 KMT2B KMT5C KNSTRN KPNA2 KPNA5 KPRP KPTN KREMEN2 KRI1 KRT1 KRT10 KRT16 KRT17 KRT31 KRT33A KRT7 KRT75 KRT80 KRT81 KRTCAP3 LAD1 LAMA2 LAMB3 LARGE2 LCA5L LCE3D LCORL LDHC LDLRAP1 LEP LGALS9C LHX2 LIFR LIG1 LILRB4 LIN7A LIN7C LIPE LIPH LMF2 LMNB2 LMTK3 LNPEP LPAR5 LPAR6 LRBA LRCH2 LRFN5 LRRC17 LRRC20 LRRC3 LRRC34 LRRC4C LRRC70 LRRC8A LRRC8E LRRK2 LRRN3 LSM10 LSR LTB4R LY6G6C LY6K LYNX1 LYPD1 LYPD3 LYPD5 LYST MAFB MAFK MAGI2 MAGOH MANBAL MANEAL MAP2K6 MAP3K6 MAP7D1 MAP7D2 MAP9 MAPK10 MAPK13 MAPK3 MAPK8IP2 MARCO MAST1 MATR3 MB MBD5 MBD6 MCAM MCF2L2 MCM10 MCM2 MCM3 MCM4 MCM5 MCM6 MCM7 MCOLN1 MCOLN3 MDFI MDH1B MDK MDM4 MED10 MED25 MEF2C MEIOB MELK MELTF MEOX2 MEST METTL25 MFAP3L MGST1 MIA MIB1 MICALL1 MICU3 MINK1 MIS18A MITF MKI67 MLF1 MLLT11 MMP12 MMP14 MMP16 MMP3 MMP7 MMRN1 MNX1 MOSPD3 MPND MPPED2 MPV17L MROH6 MRPL12 MRPL37 MRPS12 MS4A1 MS4A2 MST1R MSX1 MT-ATP6 MT-ATP8 MT-CO1 MT-CO2 MT-CYB MT-ND1 MT-ND2 MT-ND3 MT-ND4 MT-ND4L MT-ND5 MT1E MT1F MT1G MT1H MT1X MT2A MTFR2 MTHFD1 MTSS1 MUC16 MUCL1 MVK MYBL2 MYC MYD88 MYEOV MYH14 MYLK3 MYO3B MYORG N4BP2 NAA60 NAALAD2 NAALADL2 NAP1L2 NAP1L3 NAPA NAPRT NASP NAV3 NBEAL1 NCAPD2 NCAPG NCAPG2 NCAPH NCAPH2 NCS1 NDC80 NDE1 NDNF NDOR1 NDRG1 NECTIN1 NECTIN4 NEFH NEGR1 NEK10 NEK2 NEK5 NETO2 NEURL1 NEURL1B NFAT5 NFATC2IP NFKBIB NGB NHSL3 NIBAN3 NKPD1 NKX1-2 NKX3-1 NLGN1 NMB NME5 NOB1 NOC2L NOC4L NOTCH3 NOVA1 NPAS1 NPAS3 NPIPA1 NPIPB3 NPRL3 NPW NQO1 NR1D1 NRARP NRBP2 NRCAM NRG1 NRGN NRIP1 NRIP3 NRM NRXN3 NSUN5 NT5DC2 NT5E NUDC NUDT1 NUDT10 NUDT4B NUF2 NUP188 NUP210 NUPR1 NUSAP1 NXNL2 NXPH4 OAS1 OAS3 OASL OGN OIP5 OLFM2 OMD OMG ORC1 ORC6 OSBP2 OSR1 OTX1 OVOL1 PABPC4L PABPC5 PACSIN3 PAF1 PAFAH1B3 PAK3 PAK4 PAK6 PAM PAMR1 PANX2 PAPPA2 PAQR4 PARP2 PBK PCBP1 PCDH18 PCDH19 PCDH7 PCDH9 PCDHA10 PCDHA11 PCDHA12 PCDHA13 PCDHAC1 PCDHAC2 PCDHB11 PCDHB12 PCDHB3 PCDHB5 PCDHGA11 PCDHGA12 PCDHGA2 PCDHGA4 PCDHGA5 PCDHGA6 PCDHGA7 PCDHGA8 PCDHGA9 PCDHGB1 PCDHGB2 PCDHGB3 PCDHGB4 PCDHGB5 PCDHGB6 PCGF2 PCIF1 PCK2 PCMTD1 PCNA PCSK5 PCSK9 PDE3A PDE3B PDE4D PDE5A PDE7B PDGFD PDLIM1 PDRG1 PEG3 PELP1 PEPD PFDN2 PGAM1 PGD PGLYRP3 PGR PHGDH PHLDA2 PHLDB3 PHOSPHO2 PI16 PIDD1 PIEZO2 PIMREG PIP5KL1 PITPNM2 PITX1 PIWIL1 PIWIL4 PJVK PKD1L2 PKDCC PKHD1 PKMYT1 PKN3 PKP1 PKP3 PLA2G2F PLA2G4E PLA2R1 PLAC1 PLAC9 PLAG1 PLAGL2 PLAU PLCH1 PLCH2 PLCXD1 PLEK2 PLEKHA3 PLEKHA4 PLEKHG4 PLEKHG6 PLEKHN1 PLK1 PLK4 PLOD2 PLP2 PLVAP PLXNA3 PMVK PNCK PNLDC1 PNPLA2 POC1A PODXL2 POLA2 POLD1 POLD2 POLE POLE2 POLQ POLR1G POLR3K POMK POMZP3 POU2F3 POU3F1 POU4F1 POU5F2 PPARD PPDPF PPFIA2 PPFIA3 PPIA PPIAP59 PPIH PPM1H PPM1J PPM1K PPM1N PPP1R13L PPP1R14A PPP1R14C PPP1R9A PPP2R3B PPP4C PRC1 PRCC PRDM5 PREX2 PRICKLE2 PRICKLE3 PRIMA1 PRKACA PRKCD PRKCSH PRKG1 PRLR PRODH PROM2 PRPF19 PRR11 PRR14 PRR19 PRR4 PRRT4 PRSS16 PRSS21 PRSS22 PRSS36 PRSS8 PSAT1 PSMB2 PSMB9 PSMC1 PSMC3IP PSMC5 PSMD2 PSORS1C2 PSRC1 PTAR1 PTCH1 PTGER2 PTGS1 PTMS PTPN4 PTPRD PTPRF PTPRG PTPRH PTTG1 PURA PUS7L PYGO1 QPRT RAB11B RAB13 RAB25 RAB40C RAB7A RAC1 RAC3 RACGAP1 RAD51 RAD51AP1 RAD54L RAD9A RALY RANGAP1 RAPGEFL1 RARG RASIP1 RASSF8 RBM24 RBM44 RBMS3 RBP1 RC3H1 RCC1 RCC2 RECQL4 REEP4 RELL2 RELN REN REPS2 RESF1 REV3L RFC2 RFC4 RFTN2 RFX3 RGN RGPD5 RGS13 RGS17 RGS18 RGS22 RGS7BP RHBDL2 RHBDL3 RHEBL1 RHEX RHOBTB3 RHOD RHOT2 RHOV RIBC2 RIMS1 RIMS4 RIN1 RMI2 RNASE4 RNASEH2A RNF125 RNF150 RNF167 RNF180 RNF208 RNF212 RNF225 RNF227 RNF26 RNPS1 RO60 RORB RP1 RPA1 RPL21 RPL36A RPL39L RPL41 RPLP1 RPS16 RPS17 RPS2 RPS26 RPS6KA6 RRM2 RTL8A RTN2 RTN4R RUBCNL RUMY1 RUMY2 RUMY4 RUNDC3B RUNX1T1 RUSC1 RXFP1 RYR1 RYR2 S100A10 S100A11 S100A16 S100A7A S1PR5 SAC3D1 SACK1A SACK1C SACK1D SACK1G SACK1H SACS SAE1 SAMD1 SAMD10 SAMD4B SAPCD2 SBK1 SBSPON SCAF1 SCAMP3 SCAND3 SCD SCGB3A1 SCML2 SCN3A SCN9A SCRIB SDC1 SDC4 SDCBP2 SEC14L2 SEMA3A SEMA3D SEMA3F SEMA4B SEPHS2 SEPTIN3 SERINC2 SERPINB5 SERPINB7 SERPINE1 SERTM1 SESN3 SETBP1 SETD1A SF3A2 SF3B4 SFN SFRP1 SFRP4 SGO1 SGPP1 SH3BGRL2 SH3BGRL3 SH3BP1 SH3GL1 SHC3 SHCBP1 SHCBP1L SHKBP1 SHOC1 SIGLEC15 SIGMAR1 SIK1 SIX2 SKA1 SKA3 SLC10A3 SLC10A5 SLC12A2 SLC14A1 SLC15A2 SLC15A3 SLC16A12 SLC16A13 SLC16A4 SLC16A7 SLC16A9 SLC18A2 SLC1A2 SLC1A5 SLC25A22 SLC25A5 SLC25A6 SLC26A4 SLC26A7 SLC26A9 SLC27A3 SLC27A4 SLC27A6 SLC29A1 SLC29A2 SLC2A1 SLC2A13 SLC2A4RG SLC30A1 SLC30A7 SLC39A10 SLC39A4 SLC39A8 SLC40A1 SLC41A2 SLC4A4 SLC4A7 SLC4A8 SLC52A1 SLC5A3 SLC60A2 SLC67A1 SLC68A1 SLC6A11 SLC6A17 SLC6A20 SLC6A8 SLC6A9 SLC7A11 SLC7A5 SLC8A1 SLC8A2 SLC8A3 SLC9A1 SLC9A2 SLC9A4 SLCO1B3 SLCO4A1 SLCO5A1 SLFN12L SLIT2 SLITRK2 SLITRK4 SLITRK5 SMAD9 SMC1B SMCO3 SMIM1 SMN1 SMPD4 SNCAIP SNRPA1 SNRPB SNRPC SNX8 SOCS2 SORL1 SOX15 SOX30 SOX5 SOX6 SOX7 SP2 SP6 SP9 SPAG5 SPC24 SPC25 SPDYA SPEF2 SPHK1 SPINT2 SPOCD1 SPON1 SPP1 SPTBN5 SREBF1 SRM SRRM3 SRRT SSBP3 SSH3 SSPN ST6GAL2 ST6GALNAC1 ST8SIA1 ST8SIA4 STAG3 STAP1 STEAP1B STEAP2 STIL STK17B STK33 STMN1 STRIP2 STRN4 STX4 STXBP2 STXBP4 STXBP6 SUGCT SULT1C2 SULT1C4 SUSD4 SUV39H1 SVEP1 SYCE2 SYCP2 SYDE2 SYNE1 SYNE3 SYNGR3 SYNPO2 SYTL5 TACC2 TACC3 TACSTD2 TAF15 TAF6 TAF7L TAFA2 TAGLN2 TAP2 TAS2R13 TAS2R14 TAS2R19 TAS2R20 TAS2R30 TBC1D10B TBC1D17 TBC1D19 TBC1D32 TBX6 TCF19 TCF4 TCF7L1 TCN1 TCP11 TDRKH TDRP TEAD3 TECR TEDC1 TEDC2 TELO2 TET1 TEX9 TFAP2A TFDP1 TFPI TFR2 TGFB1 TGFBR3 THOC3 THOP1 THSD4 THSD7A THSD7B TICAM1 TICRR TIGD4 TIMELESS TINAGL1 TINCR TK1 TLR1 TLR10 TLX2 TLX3 TM4SF1 TM4SF19 TMC7 TMED7 TMEM100 TMEM134 TMEM143 TMEM144 TMEM170B TMEM184A TMEM201 TMEM232 TMEM260 TMEM263 TMEM44 TMEM47 TMEM51 TMEM54 TMEM63B TMEM79 TMIGD3 TMUB1 TNFRSF12A TNFSF9 TNK1 TNK2 TNNT1 TNRC6B TNS4 TNXB TOLLIP TOMM40 TONSL TOP2A TP53I11 TP53INP2 TP63 TP73 TPX2 TRAIP TRAM1L1 TRAPPC1 TRDMT1 TREM2 TREX2 TRIB3 TRIM2 TRIM29 TRIM31 TRIM62 TRIM7 TRIP13 TRMT9B TROAP TRPC1 TRPS1 TRPV3 TRPV4 TSGA10 TSPAN10 TSPAN12 TSPAN8 TTC34 TTK TTN TTYH3 TUBA1B TUBA1C TUBA4A TUBB TUBB2A TUBB4B TUBG1 TUFT1 TVP23C TXK TYMP TYMS TYRO3 UBALD1 UBALD2 UBE2C UBE2S UBE2T UBQLN4 UBR1 UBXN10 UBXN11 UCN2 UGT2B7 UHRF1 ULBP1 ULBP2 ULK1 ULK4 UNC5D UPB1 UPF3B UPK1B UPP1 USB1 USP18 USP2 USP21 UTP4 UTRN UTS2 VAMP5 VAMP7 VANGL2 VCAN VDR VEGFA VEPH1 VPS13C VPS37D VSIG2 VSTM4 WASF2 WASHC4 WBP2 WDHD1 WDR17 WDR49 WDR53 WDR62 WDR76 WDR90 WFDC5 WFIKKN1 WHRN WNT7B WNT9A XRCC1 XRCC3 YBX1 YBX2 YIF1B YJEFN3 YWHAE ZBBX ZBED6 ZBTB10 ZBTB20 ZBTB37 ZBTB41 ZBTB7B ZC3H12B ZC3H18 ZC3H3 ZC3H6 ZDBF2 ZDHHC12 ZDHHC17 ZDHHC2 ZDHHC21 ZEB2 ZFHX4 ZFP14 ZFP2 ZFP36 ZFR2 ZIC2 ZIC5 ZIK1 ZKSCAN7 ZMAT4 ZMIZ2 ZMYND15 ZNF121 ZNF124 ZNF132 ZNF135 ZNF141 ZNF208 ZNF213 ZNF215 ZNF221 ZNF229 ZNF253 ZNF254 ZNF257 ZNF280D ZNF285 ZNF292 ZNF296 ZNF320 ZNF347 ZNF367 ZNF382 ZNF385A ZNF385D ZNF404 ZNF414 ZNF415 ZNF418 ZNF429 ZNF43 ZNF433 ZNF439 ZNF441 ZNF442 ZNF460 ZNF471 ZNF483 ZNF484 ZNF486 ZNF488 ZNF490 ZNF491 ZNF493 ZNF506 ZNF516 ZNF518A ZNF528 ZNF536 ZNF540 ZNF541 ZNF546 ZNF549 ZNF568 ZNF573 ZNF575 ZNF582 ZNF583 ZNF587B ZNF595 ZNF598 ZNF608 ZNF610 ZNF626 ZNF652 ZNF66 ZNF660 ZNF665 ZNF667 ZNF677 ZNF678 ZNF680 ZNF69 ZNF704 ZNF708 ZNF727 ZNF728 ZNF736 ZNF737 ZNF750 ZNF772 ZNF776 ZNF780B ZNF782 ZNF790 ZNF792 ZNF805 ZNF808 ZNF814 ZNF829 ZNF831 ZNF835 ZNF844 ZNF85 ZNF865 ZNF880 ZNF883 ZNF891 ZNF91 ZP3 ZSWIM4 ZSWIM9 ZWINT ZYG11A
Column: Table_8.xlsx-Suppl_Table_8_SCCvsNonCC-Unnamed_4
Caption: or ADC vs. non-CC samples. According to our analysis, we identified 135 upregulated and 25**8**  Click here for additional data file

Genes (353): A2ML1 ABCC3 ABTB3 ACSM3 ADAMTS17 ADAMTS18 ADGRA3 ADGRG2 ADH7 AKR1C1 AKR1C2 AKR1C3 AKR7L ALDH3B2 ALPK3 AMBP ANK1 ANKS4B ANXA8 AOC1 APCDD1L ARSL ASB4 ASB9 ATP1B3 ATRNL1 BAMBI BCL2L15 BEGAIN BNC1 BNIPL BOC BTNL9 C11orf86 C2orf72 C4BPB CABLES1 CACNA2D2 CALML3 CALML5 CAPN5 CAPN8 CAPN9 CAPNS2 CATSPERT CCDC198 CDCA7 CDH17 CDH2 CDHR2 CDHR5 CDO1 CFAP91 CHP2 CHRDL1 CIMIP2C CLCA2 CLCA4 CLDN11 CLDN18 CLDN2 CLRN3 CNFN COL2A1 COLGALT2 CPA4 CPS1 CRCT1 CRIP3 CRNN CRYM CST6 CSTA CTSE CYP26A1 CYSRT1 CYSTM1 DAPK1 DCDC2 DCLK1 DDC DENND2C DISP1 DLGAP1 DLX6 DNER DOK5 DRD2 DSC2 DSC3 DSCAML1 DSG3 DTX4 DYNC1I1 ECM1 ELL2 ENTPD8 EPS8L3 ERFE EYA4 FABP5 FAM171A2 FBXL13 FGFR4 FGFRL1 FOXA3 FOXG1 FOXN1 FREM2 FUT4 FXYD2 FZD7 GABRB2 GAL3ST1 GALNT17 GAS2 GATA4 GBP6 GCKR GDPD2 GJB5 GLYCTK GNA15 GPC4 GPR35 GPR87 GRHL3 GSDMC HABP2 HBEGF HES2 HHLA2 HIF3A HKDC1 HNF1A HNF4A HNF4G HSPB8 IL12A IL12RB2 IL36G IL36RN INSM1 IVL KCNE3 KCNJ16 KIAA1549 KIF12 KLHL14 KLK5 KREMEN2 KRT13 KRT14 KRT15 KRT16 KRT23 KRT31 KRT33A KRT4 KRT5 KRT6A KRT6B KRT6C KRT78 LGALS4 LGALS7 LGALS7B LOC124900286 LPAR3 LPIN2 LRRC19 LRRC31 LRRC66 LYLDT1 LYPD3 MAGED4B MAPK15 MEIOB MEIOC MEIS2 MIA MSI1 MUC13 MUC21 MUCL3 MYB MYO15B MYO1A MYO7B MYRF NCCRP1 NEB NECTIN1 NELL1 NHERF4 NIPAL4 NLGN1 NOTUM NPC1L1 NRCAM NTRK3 ODAD1 OLFM4 ONECUT2 P2RY1 PALM3 PALMD PAX5 PBLD PCDH19 PDE4C PDE9A PDX1 PDZK1 PENK PERP PGC PGLYRP3 PGLYRP4 PHACTR3 PI15 PIEZO2 PIWIL4 PKHD1 PKP1 PLA2G10 PLA2G4E PLAAT5 PLCH1 PNMA2 PON3 POU3F1 PPARG PRAME PTPRD PTX3 RAET1E RDH16 RFK RHCG RHOV RNASE7 RND2 RNF222 ROR1 S100A2 S100A7 S100A7A S100A8 S100A9 S1PR5 SACK1C SBSN SCEL SCTR SCUBE2 SCUBE3 SDR9C7 SEMA4G SEMA6A SERPINA4 SERPINB12 SERPINB13 SERPINB2 SERPINB3 SERPINB4 SFN SFTA2 SGK2 SGSM1 SIM1 SIM2 SLC13A5 SLC1A3 SLC24A4 SLC26A1 SLC28A2 SLC39A2 SLC39A5 SLC3A1 SLC5A2 SLC6A2 SLC7A11 SLC7A3 SMIM24 SNAP25 SNORC SOWAHA SOX15 SPINK1 SPRR1A SPRR1B SPRR2A SPRR2D SPRR2E SPRR2G SPRR3 SSTR1 STK32B SULT1C2 TENM1 TESC TFF1 TFF2 TGM1 TGM5 TINCR TLDC2 TLN2 TM4SF19 TM4SF20 TM4SF4 TM4SF5 TMED6 TMEM100 TMEM40 TMEM63C TMEM79 TMEM97 TMPRSS11A TMPRSS11D TMPRSS11E TMPRSS3 TMPRSS5 TMT1B TNFSF18 TNS4 TP53AIP1 TP63 TREH TRIM15 TRIM31 TRIM54 TRNP1 TSPAN8 UCHL1 UGT2B7 UNC5CL UPK1B USH1C USP44 USP6 VIL1 VPS37D VSIG1 VSIG2 VSNL1 VWDE WFDC5 ZNF185 ZNF536 ZNF556 ZNF750
Column: Table_6.xlsx-Suppl_Table_6_SCCvsADC-Supplementary_Table_6_Differentially_expressed_genes_between_cervical_squamous_cell_carcinoma_SCC_and_adenocarcinoma_ADC_samples_from_our_study
Caption: as compared with non-CC and 1,260 genes upregulated in ADC as compared with non-CC (**Supplementary Tables 6**)  Click here for additional data file

Paper: PMC8170088 (part 1 of 2)
